Paper: PMC9218788
Source: Rummagene, which extracts columns of genes from supplementary tables. Genes are given as human symbols even where the study used another organism, and not in the table's order.

Column: Table1.xlsx-DEG_detail_0_05-gene
Caption: Click here for additional data file
Genes (2309): RPL35 EREG E2F2 MYO5B P3H4 ALX4 TMEM8B KLHDC2 TCIM CA9 GPCPD1 DIPK1B LCP1 CCNB1 SEMA6B ZNF606 SLC25A6 ICAM5 PTPRCAP NPIPB11 TAF9B MFGE8 FBXL3 GAMT NKX2-2 ZSCAN23 KPNA2 PPP1R14B SLC1A1 GALNT1 PANX1 ITGB4 LRATD2 LGR4 PPARGC1A ZNF681 NCAM2 MTA3 ADM2 RNF217 GOT1 ST6GALNAC5 HBEGF C11orf24 QSER1 MAD2L1 MGARP ACTRT3 HS3ST3A1 CDK14 MKI67 PIGK TMEM126B BRCA2 MKNK2 GCHFR XDH ACBD7 NR1D1 SHISA9 CCAR2 MX2 ADAMTS9 ABHD5 EPHA3 SPNS3 SYCP2L PDZD2 TNFAIP2 AMDHD1 ENHO CFAP46 RPRM BAG2 KDM2A TMEM38B DDX53 CYB5R4 MACF1 GSPT2 PAK3 NUP107 LYL1 TSPAN13 TRIM9 CFAP126 GLS FRAT2 IFT74 SLC52A3 F12 MBD5 ALMS1 DARS2 PIAS3 MED25 LRP4 SKIDA1 LBH SNN TMEM163 PSAT1 GLDN UNC93B1 ZNF517 SEMA4G UNC13B PAK2 CSTB ERCC6L SESN2 ULBP2 ZNF467 CDCP1 NID2 CBLN2 CDK5R2 ZNF618 OAS1 ZC3HAV1L ITGA3 SNTB2 TIMP1 TBKBP1 NUDT19 FER1L5 SRXN1 CFAP20DC MGAT4B NEK2 RNF168 KIF20A STK17B PISD GMFB SPIRE1 BTG2 ENDOG SMURF2 RBM19 PAPSS1 GPT2 NFE2L3 OTOGL OSR1 LSM5 GBP3 GPC4 TRIP11 CCND1 SHC2 GLI3 PLEKHH1 GLIPR2 H2AC20 TBX15 PRIM1 RPS26 IRX3 TCEA2 CADM4 CYS1 RLF CHST3 SPTLC3 PPIG CYP2E1 NOP58 LAPTM4B MTCL3 KIF11 PRPF38B LYSMD2 ARL6IP5 TFAP2A ZNF724 TLL2 RPS6KA3 IQSEC1 KANK3 C22orf15 MAP10 ZNF525 UTP4 KIF3C MYO1E LY6D TENM3 PAX6 PCSK1N BRPF3 PRSS12 COX7A2L TAPBPL PDS5B ABHD6 APOBEC3G GPR19 ESAM SRGAP1 COL15A1 RGS12 LRFN1 NSD2 CD180 ZNF765 GALNT6 RADIL SERP2 PYCR3 BMPR2 MXRA5 QSOX1 AKR1B1 RABL6 IL27RA RTL8B FOXF2 TUBGCP5 EEIG1 VEGFA CAMK2N1 ACO2 TAF1D BOLA1 DEPDC1 PATZ1 ZNF862 SNAPC3 ZNRF1 NDUFA8 SLC31A1 UNC5CL ARMH4 ELOVL3 MPZL2 NEBL EPHX1 F2RL1 SECTM1 TRIM14 RNPC3 KCNF1 SLC39A8 NBPF20 LMBRD1 KRT81 ATAD5 SNX19 AKR1C1 ING1 SNAI1 SLC12A7 IQGAP3 IRF2 FOXQ1 IRF9 EMP1 SIAH3 CEP135 PSD4 GGN FGFRL1 SIK1 COL24A1 SNPH FADS2 SPATA24 B3GLCT SUPT16H KLHDC7A SBF2 TRMT44 MAP2 TFCP2L1 SCN9A RBM47 FOXD4 CFAP91 PI4K2A ARID5A PMCH EFNB2 DCAF10 CNTNAP1 CCDC171 MAML3 L3MBTL4 CIP2A CRLS1 ENTPD7 SLC26A2 ATP5MK CALM2 GNA15 REEP6 FERMT1 CTTNBP2 PCDHB3 ADGRA3 NDUFS8 HPCAL1 CHST7 CPPED1 PSTPIP2 EFR3B CBARP ELOVL2 MMRN2 R3HDM4 LDOC1 TM9SF2 DCAF8L1 EXOSC8 MMS22L PDGFRB DLG5 TET2 FJX1 CD300C LETM1 SNAPC1 GFAP HMCN1 USP24 CCIN BAHCC1 CEBPD EFNB3 BAIAP2L1 PLAGL1 GLDC COXFA4L2 KREMEN1 MCAM VILL UBAC1 DCAF4L1 DIRAS2 CHIC2 EID3 ZNF333 OR51E2 ANKRD34A BCHE DCK PCDHB7 KIF15 GATA6 CHST6 GTF3C6 TRAF7 RTN4RL2 FSD1 RIOK3 TFDP1 CLDN16 CCDC15 EIF4EBP1 ATG2B NEIL3 NARS1 SHC3 ZNF445 USPL1 VWDE TIGD1 NUAK1 ZNF644 AKIRIN2 EXOSC4 KHDRBS1 CT45A1 CMIP GSTP1 TSTD3P HERC5 MT3 DPYSL4 RHPN1 NDN MERTK LPAR2 GBE1 ZNF385D RPL23A CTDSPL2 DCHS2 GABRA3 MAFB RAB3B PLPP4 NPB PCDHB10 KIF24 DNAH17 IER5 NOTCH2 FANCD2OS ING3 ST8SIA4 MT1E CRISPLD2 GNS DCLK1 RAF1 RAP2A GPR153 GRPEL1 BIVM RTL9 ZNF699 EXD3 SLC22A4 PDLIM1 SOX4 MYORG GSTM4 FOXO1 SPANXB1 TTC14 MEGF6 LRRK1 SLC27A4 PBLD BEND6 CDC20 HELZ2 FMNL2 ANKRD36C CELSR1 C3orf70 FMO4 BLZF1 MDC1 MGST3 RAD18 ZFHX4 LCORL HELB PRKAG2 ASXL3 DBN1 SEMA5A TWSG1 MRAP NDC80 CREBZF RPL39L ACP6 ASAP2 PCDHB2 FGF9 WWP1 SLC9A2 TYMS BTBD8 CENPV DNAJC3 PRAG1 THEM4 NAB2 ANKRD13C PGBD5 DEPP1 HSPA12A PNPLA3 NDUFS7 PWWP2B FTO POLA1 ZER1 ZNF572 ZNF141 USP37 SULT4A1 GSC SLC45A3 ZNF367 ZGRF1 TRPC6 NXPH4 CCDC174 FAM241A SCX ZNF684 RENBP AFG2A SDC2 TMCC2 NCAPD3 MYH9 MYLIP RYBP SHCBP1 ERMAP NTNG2 ZIC3 PAFAH2 ARSB GPM6A RGS17 HOXA5 VXN TXK PLXNA1 PLXDC1 FYN ENO1 LMF2 LAMP2 SLC67A1 SPMIP4 FKBP10 CLDN20 HACD1 CXCL6 CENPF LANCL2 CD27 ABCB1 ATP6V0D2 TBC1D8B HMSD ISG15 ZW10 CDH8 CCDC30 DIP2C FLG DOCK11 LRRN1 EHBP1L1 HS3ST3B1 PCOLCE2 LHX2 UTP14C SLC31A2 DLX6 TMF1 FOXL2 NAP1L3 ASF1A NALF1 RASA3 ARHGAP24 HEXIM1 SLC2A12 INO80B CHDH KCNE4 CEP290 CUEDC2 STAT1 LOXL4 TACR1 NRAS CCL26 GAL3ST4 CCDC85B HOXD13 SERPINA5 HES2 NLK B4GALT6 GAS6 MRM1 CPNE7 GRAMD1C SPIN4 BICC1 PCDHB16 ZRSR2 RRM2 SCUBE2 AASDHPPT C1QTNF6 SLC16A9 ISL2 GLYATL2 CDC5L CFAP68 NPTXR TDP2 TSPAN12 PLEKHA6 KCP PDGFB NR2E1 NPAS2 ERN1 NOP14 RNF128 ZCCHC14 ADGRB3 CUL5 BMP3 SBSPON FAM184B ROCK1 CISD3 MYG1 HKDC1 KIF1B GCNT3 NKX3-2 S100A2 SLITRK3 KLHL7 PERP LGALSL PHC2 RDX TNFRSF10A PTCH1 SIRT5 NGF TROAP NHEJ1 ACP7 H2BC9 TMC1 ECH1 EPS8L2 HDIP1 ABHD12 PLAUR FSTL1 HSD17B7 AVPI1 PSG3 DKK2 BRSK1 SPTSSA DGKE IL22RA1 GPRIN1 GJB3 MAT2A RAB39B RFX7 RIDA KATNAL2 FSIP2 CARS2 ABCA13 RBBP7 MCPH1 ARL8B ZNF804A ATP1B1 RNF180 CPLANE1 FAM89A TRIB1 NINL BFAR OTULINL NCAPG2 SLAIN1 TTF2 PLBD1 NKTR SYCP2 DMRTA1 HLF SAP30 SLFN13 SH2B3 PIAS1 ACAP2 HOXA13 SLC1A4 FDFT1 USP54 PRDM6 BNIP2 PPAT AGAP9 MVB12B DPP7 ZNF296 MAF1 SOX11 SMIM3 MEX3A CLDN4 ZNF292 SLC20A1 MBOAT2 SULT6B1 CYP4V2 ERAP1 GRAMD4 RPS20 MST1 FRS3 ANKAR WNT7A CWC15 FANCC GADD45G TNS4 GPR158 ITGB1BP1 CNRIP1 ZNF593 SH3RF3 AFP TMEM270 PLLP WRAP53 SYNGR3 ZBTB44 SFMBT1 UBTD2 APOBEC3D FASN XRCC5 KCTD1 PEAK3 TUBE1 HINT2 FHDC1 TGFBI SPRY1 SESTD1 ZNF280C ARID1A TIMELESS PLEKHG3 RNF145 MYH15 FBXL16 SIK2 TMEM35A UNC5C SH2B2 RNF144A ADAMTS2 F11R SOX12 CACNA1A LIMK2 CEP295 LBX2 SNX25 PADI2 CGAS CPED1 SELENOM MRAP2 BTG1 NPC2 TYW1B CECR2 SFXN4 MAGEC2 HID1 PRKAR2A PLK3 BRD10 TOX ADAMTSL1 CWF19L2 BAMBI MAGEA3 TMEM221 SLC71A1 PPM1A NAP1L5 HSP90AA1 MFSD6 CCDC89 ADAMTS10 ERICH1 SEMA3C ZSWIM5 TKT SBNO2 CLEC2B GJB2 SCG2 ZNF717 HAND2 IFI30 PARP4 UBALD1 SLC25A34 CALB1 LRCH3 TBCK UBALD2 LPIN2 ARHGEF5 LYST ROM1 RRAGD FAAH SAMD10 PREP CENPH HOXC10 KIF4A CAPN2 PKD2L2 CNTRL IFITM2 ADCY7 BUB1B GPRC5A NTM GALM SEC22B TCFL5 EHD2 PDE10A GNB4 UCN2 LTO1 CLMN RANBP6 PHLPP1 ADA PPP1R3E NECTIN4 CAPN15 DYNC2I1 HNMT DHRS3 NINJ1 GPR37 SLC38A3 PRICKLE1 COL27A1 JAG1 PIK3C2B B4GALNT3 TMPRSS9 VGLL3 NHERF1 ZNF22 SORL1 SIX3 ERO1A SPANXD CAPRIN1 PIM3 TSPAN8 FZD8 IL13RA2 IK RASL11B MCF2L2 ANPEP CENPQ SH3RF2 TECTA RPS6KA6 S1PR1 PIPOX EFCAB7 AURKA ZNF436 MCM9 IGFBP6 PNKP SH3PXD2A ANKS6 KYAT1 RBM44 PORCN DPYD DSP PAPPA STK32C SACK1H ADAT2 HLA-B FAM90A1 HSPBAP1 TNFRSF10D EXO5 RTKN2 EMILIN3 CLDN3 TGM2 CAP2 OPRD1 SLC15A4 CAMTA1 MRPS26 YY2 RSPO3 SMIM19 ACOT11 TCERG1L WNT7B MMUT RBM20 PITX1 TIMM21 ZNF713 CYP2J2 GCNT2 DTX3L GPR162 SPRYD3 PRKCH CYP27C1 CCNA2 SDR42E1 CCN2 ZNF329 FAM234B C1orf115 NALCN KDR TNFSF9 ZFP41 INTS6L SH3KBP1 EN1 MYCBP2 ENPP4 KLHL9 SFT2D2 YARS1 B2M PROCR CNIH3 GNAO1 DCAF16 LAGE3 LRRN4CL DNHD1 CALHM5 LYG1 UST SOX2 BCAS2 SLC35F5 CORO6 CCN1 RAB27B SON CTXN1 FRMD4B RAC2 IGFBP5 POLR3A CLMP NT5M DTD1 MTFR1L IFI44 KIF18A ZNF660 CHCHD6 MEIS2 S1PR2 PPP1R3G FCF1 PDXDC1 ZNF17 RGMB SLC3A2 DIRAS3 STON2 ITGB1 ALPK3 CAMK1D SPTBN1 KMO COL1A1 AMH RNF187 ZNF680 GRB10 ST8SIA2 OPLAH METTL27 VARS1 OXTR CHD5 PALMD ATP5F1D VRK1 YLPM1 SLC6A16 PDXK HUS1B ATP9A SHPK CARD6 ACKR3 FBXO33 IFIT2 PRICKLE2 KALRN MID1IP1 YES1 MCIDAS COL4A2 CDPF1 FUT8 AVIL PCF11 RRAGA MTMR6 CARD11 SCARA3 GABRQ ALDH1B1 PRPF3 MSMP RABL2B RPL31 RIPK4 MAGT1 UFM1 PIK3CA TNFRSF10C MYO10 C3AR1 FRY FOS RTN1 CREB3 DUSP5 RIOK1 KLF15 MYL5 GNAI3 LSM3 GINS2 FAABTP DLEU7 AXIN2 TCEAL7 COPZ2 SEMA3D NAP1L1 ZNF492 CHRNA9 MMP3 SLC2A10 CAVIN2 DDX60L RAB6B IGFLR1 TCF7L1 IFFO2 SBF1 PREX2 RAB20 NDUFAF8 ACYP2 JMJD6 ASPM MSI2 LSM11 FIBIN CLK1 DES KLHL4 AKAP11 TENM4 ST6GALNAC3 ENPP6 PRPF6 PDPR DUSP12 ZNF785 FAM76B H2AC25 ZNF776 CLMB NNT NCS1 METRN TRUB2 RASSF4 GPATCH2 ZNF696 FOXL1 GALNT3 CYP2S1 FOXD1 ADAMTS16 ETV5 SMIM10 GSN TIGAR GPD1L SQSTM1 LZTR1 E2F7 GOLGA8R MMP10 ADORA2B DAB2IP NRTN KRT15 TJP2 WDR1 SHISA2 KLHL29 CYSRT1 SAMHD1 ARHGAP35 CLPP SH3TC2 RDH10 IRX1 PAQR8 DESI1 DOCK2 CEND1 COL1A2 THSD7A CCDC150 ZNF682 KDSR TMEM238 SPATA6L RILPL1 ASPHD2 CCDC78 TCAF2 GLI2 MSN PILRB MYLK2 LY75 BST2 MCOLN2 SRSF8 GOLGA8O GOLGA7B FOXL2NB ZC3H12B NLRC5 B3GNT9 STK11 VWA5A CCDC88C DRC10 TRIB3 ZBTB46 RBL2 RAB9B NNMT PPP1R26 SEC16B RIN3 VSIR CBX7 ARHGAP40 TMEM240 CRISPLD1 GRPR SYNM ID4 RIMS3 FAM20B TLL1 CRYM CDK16 ERG28 CHPF RIGI NPC1 ADGRL2 CNTLN DNMBP SEMA4D TMTC2 MEGF11 BCL9 C2CD4C ADRA2A EEIG2 TTC9B INTS6 PIAS2 STK32A HOXC13 SYT11 RRP36 CYB5R2 ABCA10 GRK5 ID2 FRRS1 GJA3 RFTN1 USB1 SNRNP35 UTP11 ZNF624 COX6A1 PDZRN3 MAN1A2 EFEMP1 ESCO2 PRRC2C TENT5C CRHBP NBPF14 SPOCK1 COL7A1 SRSF4 CENPI EHD3 TMEM17 LXN FOXC2 CCDC88B MAP3K15 DBF4B RGS2 PLXND1 SENP2 NPAT COL21A1 PXDN DVL1 HJURP AFDN GPSM2 DUSP4 MTAP CDH2 ELOB OR7D2 USP7 MELTF FOXF1 UGT1A8 ATP11B SDF2L1 RTN4R TADA1 TMOD4 MAPK8IP2 TESMIN THSD4 SLC26A4 WBP1 RHOB S100B LRRC40 STC2 ADRB1 VWA5B2 DIRAS1 VIT SACK1D BRWD1 PRIM2 YBX3 GP1BA CASD1 SLC35D4 ALX1 CCDC18 CALCB ILDR2 CDC6 GPR137C FANCE TOR4A ADORA1 CDO1 AEN SIPA1L2 GAD1 SCN1B NPY1R TNFRSF11B ARC TIMM44 FZD2 ZNF835 VSNL1 DOK6 CILP2 RGS14 FGFBP1 ARRDC4 SVBP ANKRD13B DUSP23 SMO HMGN2 PFKFB2 PHPT1 PRR19 POGLUT3 CDH6 ACOT7 EBI3 ORAI1 GDF15 SYNGR2 MIER2 FTCDNL1 C5orf34 LHCGR ZNF275 MICU3 PPP1R3D VEZF1 OPA3 NCAPD2 EBP GRIK5 CCDC82 ZNF626 NIPAL1 LRP1B PLEKHA5 FGF20 TXNRD2 IL17RD GABRG1 FZD4 ANO1 PROSER2 SH3BGRL ZSCAN12 ZNF665 KIFBP GPX3 NEURL1 IPO5 KHDC1 NTRK3 TENM2 RTL3 ZNF784 TMEM255B CCNK POMGNT1 OSTM1 SNTB1 PINK1 LTBP1 DDX20 FAM8A1 MAP6D1 THEM6 ZNF880 NTSR1 TIPRL PLA2G15 EIF2S3 TFB1M FBN2 MSTN CFB CUBN SNRNP48 DNAJC12 TPRN RAB3A ZNF845 CNOT1 ZNF319 COQ4 LGALS3 ITGA4 C8orf48 MCM6 ZNF184 SRGAP2C RBP7 ANGPTL2 SHISA3 CENPC TOP2A MOCOS KLF13 RORB HS3ST1 SAMD11 CFAP157 FANCG C12orf60 GLIS2 CACNG7 C1GALT1C1L FNDC4 PDLIM7 MAGEE1 MACO1 VAT1L RARG CYP1B1 ADAMTS1 C1QL1 IL18 VPS37D CACNG4 SOWAHC ITGA5 TRIP13 TTLL5 NSD3 MSR1 AEBP1 FAM43A GCNT4 BRMS1L DAPK2 SLC47A1 TEX15 RGP1 EPS15L1 ZNF114 LOX EIF2S1 CLUH QPRT HOXD11 CNIH4 NKIRAS1 NPIPB4 NSD1 MMAA SELENOK DDIT4L ZNF516 ABHD8 AKT1S1 MCRIP2 CTBP1 FNDC8 CAMK1G DENND6A ROR2 PLA2R1 SOX3 LRGUK DUT LIN52 SH3GL2 NEU3 FNDC3A RPL39 FBLN1 BOK SH3BP1 CTAGE8 TCAP DBP PCDH17 VSIG10L FBXO2 LAMA5 ZDHHC23 GSX2 TXN2 SCD5 KPNA5 NOG SWI5 EMP2 HOXA3 C12orf75 OAS3 SOBP TLR1 TBX19 UCHL5 XKR4 RAB3D COL19A1 GBP4 FOSB THOC2 HSPA14 SEMA3F NPW CCDC69 OSBPL1A PTPRD PKN2 PTGES LEAP2 SREK1 F3 BRI3 CSPG4 GXYLT2 DUSP14 PRR15 HOXD4 ATF5 SPATA31H1 DPYSL3 RFLNB CYP17A1 IL1RAPL1 COL9A2 MANEA COL4A3 ZZZ3 THOC1 RPP25 PIP4P2 ZNF629 CHST2 LURAP1 RBM25 MRPL15 TEX22 RELB MSL2 FA2H DOP1B TBC1D20 CTSH ZFP82 PPM1F RPL7A TMSB4X ESYT3 TRA2B AATF KIAA1549L SH3BP5 PLCD4 ZMPSTE24 ARSI GFPT2 AHNAK OBI1 APPL1 VIM VSTM2L PTRH1 ADAP2 DENND1A CXCL14 IFT70A RRP1B CD93 ATOH8 FUBP1 RBM11 LPL H3-3B COL9A3 DMAC1 RAET1L TRPV2 SLC44A5 SLC7A8 SRSF10 MINDY1 TUBA4B KPNA7 VAMP5 TEKT2 MXD3 GNG7 CEP126 ACTA2 VWF TNFSF4 LYPD1 KDELR3 PAQR7 SLC35F2 SOX13 CFAP20 FKBP4 EEF1A2 HMOX1 FAM50B PTS TINCR PEAR1 TMEM151B ZNF528 GPR3 EXOC5 CCDC71L CDKN2C RTL10 SLC7A5 MPP7 CMBL TCIRG1 RRP7A PSD3 OTUD1 DNAH7 DPH6 IFNGR2 ALDH1A1 DRAXIN KIF26B TRAM1L1 BCAR3 TK1 COL14A1 FBRSL1 SNAI2 FGF2 RCAN1 LMTK3 ZNF836 LRP3 SPAAR MAST1 DDIAS TMEM37 PHIP RNF11 CASKIN1 SORT1 KLHL27 MACROH2A2 WWP2 NGFR ZNF740 SLC45A1 DDB2 PYGB MMP14 POU4F1 TIMP3 PSPN S100A5 SOD3 ERCC2 SARM1 C11orf71 MAFK ZNF813 HOXB4 NRG1 PI15 CAV1 ADGRA2 CCL2 INHBA MAML2 MAP4 RHBDD3 GCKR SF3B1 RUFY2 H4C8 CDK2AP1 EPB41L4B MRPL43 ZC3HAV1 EBF3 MLLT6 FZD9 FBXW5 ITGB5 PDCD6IP SLCO2A1 FBXO27 CABP7 RIN2 RRM1 MOSMO HOXA11 A2M TPM1 MAP3K2 INSM1 FAM151A OTUD3 SPP1 TLN1 KLF5 HS6ST3 WDR91 CMC4 LRRC66 ARHGAP11B FAM131C EBF4 SAP25 WLS ZDHHC11 EEF1G CHD8 KANK1 ARVCF PHF14 CLIC2 PCDHB14 ADAMTS20 RNF44 CCDC152 WSCD1 TUBA1B PLAAT4 SEC23A RYR2 GPR160 LRRC2 APIP IPPK TMEM26 DNAJC15 FIRRM CHN1 SLC51A CDH5 PARM1 GTF2IRD2 TLCD1 CYC1 LMO4 ZNF354C SLITRK6 CSK ZNF709 PXN ATP8B2 LSAMP PLEKHG5 DBF4 ARHGAP42 NACAD AKAP6 NOTCH3 CTSF AREG CHMP4C P3H3 ONECUT2 FAM171B CYRIA MAPK11 DYNC1LI1 PIANP LOXL1 ZGLP1 GNAT2 TAS1R3 CAPN1 PMEPA1 H1-0 CEP128 C17orf107 CCNB2 POGLUT2 ARL10 FOXD2 CPLX1 LRRIQ3 TMEM141 RNF208 ANKRD45 PDGFRL TRHDE KCNN4 ASH1L PHLDA3 WNT9A MMACHC CDK5R1 ANKRD1 PGM2L1 MATCAP2 PIK3R1 TOX3 NEGR1 DGAT1 HECA ULK2 ZBTB5 GRWD1 SERPIND1 TMX1 GLI4 KIF5A IMPACT HOXB6 PCDHB12 JCAD YEATS2 GATB TWIST2 AOX1 NDUFA7 KBTBD7 NUTM2D SFRP1 MTCP1 GNAZ C6orf62 MOGS LAPTM5 ACTBL2 NUCKS1 IL17D PRDM11 FOXC1 MRPL28 ZNF675 RHOBTB3 PLAA ZNF75D NAMPT TPX2 NEK8 FEN1 SRP19 CCDC186 DENND3 KLHL20 DDX31 FBXO6 SPRY2 PMAIP1 NKX6-1 RAD17 SLC9D1 CLEC11A TSLIG3B PRDM8 PCDH10 ZNF326 SOCS2 CHRNA5 FIGN CD276 FOXD4L4 CASQ2 FZD5 CDC42BPG RETREG1 FOCAD CNTNAP2 ZG16B RAD54L IGFBP4 SOCS6 CDS1 HTR1D CENPW DHCR24 KIF5B RGL4 FAM110B LKAAEAR1 TSPAN7 TMEM38A LCOR COMMD8 S100Z SYNGR1 TRAIP RPS23 KRT86 ZDHHC21 METRNL TMEM200C DPM2 TTLL12 PPP2R3A APOL6 ANKRD50 STEAP1 FAM167A DYNC2I2 MSX1 ALPK2 FAM174B ATM NTHL1 TARS3 BORCS8 ADAMTSL5 RUMY2 SHB RASAL3 PRKX PTCHD4 TGFB3 FOXS1 EIF5A2 CNTNAP3B EN2 C5orf63 CSNK1E HOXD3 SAYSD1 NAP1L2 AASS MMP2 SLC40A1 DAGLA CCZ1B PSTK KBTBD8 KCNG1 LRP1 CPNE8 PPM1N SERPINB5 OGFRL1 ABCA1 STX11 MTBP LTBP2 ABCA3 HASPIN EVL C3 HCFC2 RUNX1 HOXB8 AKAP5 GJD3 RANGAP1 DUSP1 PCDH1 MSX2 MAMDC4 NTN1 NOVA2 DOCK6 SLCO3A1 MNX1 ZIC5 GRHL1 CDKAL1 GOLGA5 ALDOC ZNF793 AQP6 RAPGEF5 TMEM9B DXO DIAPH2 IL6 CSAD GADD45B GIMAP2 GAS1 ADAMTS6 XYLB CCDC122 SLC7A4 PCLO SSC5D GATAD2B FADS1 DOCK4 FAM174A CDH20 SUN1 CLDN1 GALNT10 IRS2 LRRC73 CARNMT1 CEP350 MYO9A RAB38 ARL4D S1PR3 AKR1B10 COL12A1 NEFL ITGB8 LRRC24 IFI44L MAP2K6 DGCR6 PRTG MED12L ZNF578 ATP8B1 DENND6B GALNT17 SIM2 DENND2A LEMD2 DNAJC30 ME1 NR2F6 SLC35F1 ZNF132 TBL1XR1 SRGAP2B CMYA5 MAB21L1 KHDRBS3 SLC16A12 SH2B1 SP100 SLC4A5 CABLES1 ETHE1 ZNF524 CA8 BICDL1 CDT1 PRR36 PRKRIP1 CST3 FAF1 METTL18 TTC12 EGR1 S100PBP TOR3A CXCL2 CDH26 KBTBD6 RNF152 AURKB SLC30A4 CWC22 NAB1 DLX5 OPN3 IMPA2 SET COX6C PARD6G COL4A1 TTC28 ARHGAP29 IFITM1 PML VMAC INTS3 RRAS2 FOXK1 SSH1 SLC7A11 ZNF441 FGD1 UCN TMEM86B ALDH1A3 MZT1 KLHL35 CYP27A1 TTYH2 CCND2 CACNA2D3 SULT1B1 NBPF12 XPNPEP3 CITED4 PRAF2 TMEM268 TMEM123 TMEM229A ST7 SOX18 SPAG17 ZEB2 MESP1 BRIP1 MDGA1 UBN1 VPS4B ZNF774 SPC25 GUCA1B ARHGEF16 MMP17 STXBP3 MICALL2 CCDC80 ANKRD49 SV2A TENT5B RPS6KA2 ATAD2 SCHIP1 CAVIN3 MED17 TXLNA JPH2 PCDH20 GLMN WDR3 TUBB2B INO80D TMEM59L MRPL34 AMOT PCDHB9 RGS16 MNS1 SLC67A2 COX5A TMEM158 H2BC21 FAM20C ZNF503 PXYLP1 LRRC75B ERFE GPX7 ECHDC2 IFITM10 FABP5 GATM CNNM1 RAD51B C10orf90 PRND LRRC4 SELENOW LIMK1 TSHZ3 KRT8 EIF4E2 G0S2 SH3TC1 RNF207 KCTD4 DYNLT4 NET1 PBRM1 GABPA TTLL7 ZFP64 C16orf86 MINAR1 MUC16 ANKRD23 TMEM229B CCDC85A LPCAT2 AIM2 WDR33 MIS18BP1 ENO2 PGAP1 EPM2AIP1 SHC4 MN1 HOXB13 PLXNA4 MARK1 HEMK2 PADI1 SERPINB1 NR1H2 HRCT1 IL7R ATP5PO DOCK5 GALNT5 MYC SCD NAA20 DCLRE1B LHX1 HSF1 ICAM1 HOXD10 KCTD17 TXNIP SHROOM2 FTL TPRG1 PARP14 PRSS33 KCTD12 TNKS KAT2B LUM SCLT1 ATOX1 MAGEH1 KSR1 MCC FMNL1 DMRTA2 ADARB1 GLCE DMRT1 PDXP A1BG PLXNB2 XPOT PRR16 DCPS C2orf66 UBR3 MAP2K2 CASZ1 PRRG4 PAPPA2 TLR6 ADIRF HOXB5 ZNF718 ST6GALNAC2 PRR11 CFI GDAP2 CIRSR CAPZA1 DDX10 RFC3 RBCK1 MBD6 VEGFC LIPE HSPA1B RPRD1A VPS35 FBXO7 QNG1 CKB KRT16 MALL HHIPL2 CTSZ RAG1 ARHGEF35 TRIAP1 FOSL2 HMGA1 SLC16A14 KCNK1 SMIM10L2A DST RASL10B DNAL4 THBS2 ATP6AP1 MBP UGT1A10 ADGRL3 GABRE KLC3 KCNAB3 NUDT11 WSB1 TDO2 SLC9C1 TSPAN14 HIP1R UBA6 RIMBP2 SOX21 BCAT1 HSF2BP RRS1 TMCO4 BLTP3B MTMR8 SPAG5 LRFN4 TRABD INPPL1 MAT1A HOOK3 PARPBP L3MBTL2 HOXB9 C11orf91 KAZALD1 BHLHE40 WDR18 STARD5 ARHGEF17 HNF4G KLF9 PALLD PIK3AP1 MICAL3 PTGES2 UGGT2 MAP3K10 KLF2 PPP2R5B PRPH AHNAK2 AP1S2 ITPKA DUSP6 C3orf80 TKFC CCDC146 HDLBP PDGFRA PIEZO2 ADRA1B MAGEB6 H2BC15 RESF1 HOXB2 ACSM4 FANCI NAALADL2 SAMD15
